Gene lists read by software from the paper's tables and supplementary files (Rummagene). Names were converted to human gene symbols, whatever the organism studied; row order is not kept.

Genes (435): AASDH ABCB1 ABCG1 ABHD4 ACBD5 ADAMTS3 ADARB1 ADGRE5 ADM ADRA2A AGO3 AGTR1 AHCYL2 AKAP12 AKAP13 AKT3 ALDH9A1 AMACR AMIGO2 AMPD2 AMPD3 ANGPT1 ANKRD37 ANKRD50 APOBEC3G AQP3 ARG2 ARHGAP12 ARHGAP25 ARHGAP9 ARID3A ATF7IP2 ATG16L1 ATP10D ATP2B1 ATXN1 AUH B3GNT2 B4GALT6 BACE1 BAZ2B BBX BCL2L11 BEX1 BHLHE40 BICD1 BMP2K BOD1L1 BTRC BYSL C17orf58 C1RL C2CD5 C2orf68 C3AR1 CALHM5 CAMK2G CARD6 CARD8 CASP8 CASS4 CCDC126 CCDC186 CCDC71L CCDC88A CCN1 CCNG2 CCNJ CCR4 CD69 CDC42BPA CDCA2 CDH6 CDKN1C CEP19 CEP350 CFAP161 CLCN3 CLCN4 CLN8 COL1A1 COTL1 CREB3 CREBRF CRISPLD1 CST3 CTR9 CTTNBP2NL CUL4B CX3CR1 CXCL8 CXCR4 DDIT4 DDX17 DEPDC7 DHX9 DIMT1 DKC1 DKK1 DLX2 DMTF1 DNAJB9 DNAJC6 DNMBP DST DUSP1 DUSP14 ECT2 ELK3 ELOVL4 EPB41L4A EREG ERMAP ESCO2 ETS1 EVA1B F2RL2 FAM13A FAM171B FAM217B FAM219B FAM43A FAM81B FBXL3 FBXO16 FBXO3 FERMT2 FGD3 FGF2 FICD FILIP1L FMNL3 FNDC3B FOSL2 FOXP1 FRAT1 FRZB FZD4 G2E3 GAB3 GAS1 GFOD1 GIMAP6 GJA4 GP5 GPD2 GPR88 GRAMD2B H1-10 H1-2 H1-3 H1-4 H2BC5 H2BC6 HECTD1 HEY1 HIGD1A HMCN1 IFI44 IFT54 IGFBP5 IGSF3 IL1B IL27RA INHBA INO80C INSIG1 INTS7 IRAK1BP1 IRF2BP2 IRS1 ISCA1 ISY1-RAB43 ITPRID2 ITSN1 JADE2 KANK2 KANSL1L KAT2B KAT6B KAZN KBTBD2 KCNMB1 KCNQ4 KCNS3 KCTD21 KDM7A KIAA1549 KIF26B KLHL13 KLHL15 KLHL6 KLHL7 KMT5B KNL1 L3HYPDH LANCL3 LDLRAD3 LEFTY1 LGR6 LIMA1 LIPH LOXL3 LPAR6 LRCH3 LRRC4 LUZP1 LYAR LYVE1 MACROH2A1 MAP2 MAPK8 MBD5 MBNL3 MCTP2 MEF2C MEGF9 METTL25 MFAP3L MGLL MIDEAS MINDY1 MINDY2 MINPP1 MNDA MR1 MREG MSC MXD4 MYADM MYB MYC MYO6 NAPEPLD NAT8 NBN NCOA1 NDFIP2 NEDD4 NEK1 NFAT5 NIBAN1 NLK NLN NLRC5 NLRP3 NOP16 NPHP3 NR1H3 NR4A2 NRF1 NT5DC1 OGDH P2RY12 PAG1 PALS2 PAPPA PARP11 PBX1 PCYOX1 PDK1 PDLIM5 PDZD8 PELI2 PEX3 PGBD1 PHF21A PHLPP1 PIGX PIK3CG PIK3R1 PITPNC1 PKM PLAC8 PLAG1 PLCH1 PLCXD1 PLD6 PLEKHA5 PLPP3 PLPP6 PLSCR4 PLXNC1 PNMA1 PRDM11 PRR14L PRR5 PSD3 PSIP1 PTBP3 PTGER3 PTGER4 PTPN22 PTPN4 PTPRC PUM3 RAB11FIP1 RAB30 RAB33A RAB33B RAB43 RAB9B RABEP2 RABIF RAPGEF1 RAPGEF2 RASGRP1 RASSF5 RBM43 RBMS1 RCL1 RESF1 RFTN1 RFX3 RGS1 RGS14 RHOQ RNASEL RNF141 RNF144A RNF41 RNF44 RPAP3 RRP8 RSPH3 SATB1 SAXO6 SAYSD1 SCD SCYL2 SCYL3 SDF2L1 SEC14L2 SEMA4B SESN1 SGTB SH2D3C SH3RF1 SKIC3 SLC10A7 SLC27A4 SLC2A13 SLC7A11 SLCO3A1 SLMAP SMC3 SMKR1 SNCA SNTB2 SOCS3 SOS1 SOS2 SP100 SPIN1 SPRED2 SQOR SRXN1 STK38L STRIP2 STXBP5 SUCNR1 SUFU SUPT16H SVBP SYBU SYNE1 TAFA2 TBL1XR1 TCAF1 TCF4 TECPR2 TET1 TEX9 TFB2M TFEC TFPI THAP2 THBS1 TICAM2 TIMM8A TIMP3 TLNRD1 TMCC1 TMED7-TICAM2 TMEFF2 TMEM117 TMEM200A TMEM39B TMEM53 TMEM87A TNFRSF19 TNRC6B TOR1AIP1 TPM4 TPR TRERF1 TRIB1 TRIM38 TSPYL4 TTBK2 TUT7 TXNIP UBL3 UBQLN2 USF3 USP1 USP21 USP30 USP4 VANGL1 VASH1 VCAN VEGFA WDR47 WDR76 WIPF2 WIPF3 WNK1 WNT11 WWC2 YPEL3 ZBED5 ZBTB16 ZBTB38 ZBTB49 ZDHHC23 ZEB2 ZFP64 ZFPM2 ZFYVE16 ZNF362 ZNF395 ZNF624 ZNF654 ZYX
Column: BJH-205-2481-s002.xlsx-Supp_Table_S1-Gene_Symbol

Genes (568): ABCA3 ABCC4 ABCC5 ABLIM3 ACER3 ACTR3B ACVR1 ACVR2A ACVR2B ADCY3 ADCY7 AGPAT4 AIF1 AK4 AKT3 ALCAM ALDH5A1 ALDOC ALKAL2 ALOX5AP AMD1 AMFR AMOTL1 ANK3 ANKH ANKRD10 ANXA1 ANXA5 AP1G2 AR ARG2 ARHGAP21 ARHGAP32 ARHGEF10 ARL10 ATL1 ATP9A BDNF BHLHE40 BIRC3 BLVRB BMP6 BTN2A1 BUB1 C16orf95 C19orf33 C1RL C1orf198 C1orf21 C2CD2 C3orf80 CA2 CABLES1 CABP5 CACNA2D3 CALD1 CALHM5 CALHM6 CAMK1D CAPN2 CARD16 CARD19 CASP1 CASP9 CAV1 CBR1 CCDC50 CCDC69 CCDC88C CCSAP CD2 CD244 CD300A CD36 CD37 CD4 CD44 CD52 CD59 CD84 CD96 CD99 CDC14B CDC42BPA CDH6 CDHR1 CDK14 CDKN1A CDKN1C CELSR2 CEMIP CEMIP2 CEP162 CEP19 CETP CFAP210 CFH CFHR1 CFP CHST2 CHURC1 CKB CLC CLCN3 CLDN5 CLN8 CMTM2 CNRIP1 COCH COL10A1 COL18A1 COL4A2 COL4A5 COLQ CPNE8 CPVL CRACD CREBRF CRYM CST3 CST7 CTSZ CTTNBP2 CX3CR1 CXCR4 CYTH2 DACH1 DAGLB DCLRE1A DDO DDX3Y DENND11 DENND1B DENND4A DGAT1 DGKE DGKI DHTKD1 DKK1 DLK1 DOCK8 DOK4 DPPA4 DPYD DSE DUSP14 DUSP16 DYNC1I1 EBF1 ECHDC2 ECT2 EFHC2 EGFL6 EHBP1 EIF1AY EIF2S3 EIF2S3B EIF4G3 ELAPOR2 ENDOD1 ENPP4 EPB41L3 EPB42 EREG ERGIC1 ERO1A ESYT1 ETS1 ETV6 EXOC3L4 F13A1 FAM171A1 FAM177A1 FAM89A FAS FBLN2 FBXO30 FCGRT FDXR FHL1 FLOT2 FMO5 FSCN1 FYB1 FZD4 FZD6 GAB1 GABRE GALC GALM GALNT12 GAS1 GAS2L1 GATA3 GGA2 GHDC GJA5 GK GK3 GPR137B GPR88 GRAMD2B GRIN2D GSTT2 GSTT2B GUCY1A1 GYPA GYPB GYPC GYPE H1-2 H2AC18 H2AC19 H2AC6 H2AC7 H2AC8 H2BC4 H2BC8 H2BC9 H3C10 H3C4 H4C4 H4C8 HBB HBE1 HBG1 HBG2 HDDC2 HEBP1 HERC5 HES1 HIVEP2 HOMER1 HOOK3 HPN IER5 IFI44 IGF2BP1 IGF2BP2 IGF2R IL1RAP IL2RG IL6R ING1 INPP5D IQCE IQCJ-SCHIP1 IQGAP1 IRS1 IRX3 ISCA1 ITM2A ITPKA JAM3 JUP KANSL3 KAZN KBTBD8 KCNA3 KCNE1 KCNE3 KCNMB1 KCNQ4 KCNT2 KDM5D KEL KHK KIF1B KIT KLF1 KLF12 KLF6 KRT18 LAMP5 LANCL3 LAPTM5 LDLRAD4 LEF1 LGALS1 LGALS12 LGALS3BP LHFPL6 LIMD2 LIN28B LIPH LOX LPIN2 LRP4 LRRC75A LY6G5C LYPLAL1 LYSMD2 LYVE1 LYZ MACC1 MAD2L1BP MALL MAP2K3 MAST4 MCEMP1 ME1 MICAL2 MIF MIX23 MMP1 MOB3C MOV10 MPP7 MSANTD3 MSANTD3-TMEFF1 MSRB3 MT-ND4 MT-ND5 MTR MTRF1L MUC1 MVB12B MXD1 MYEOV MYH10 MYLIP MYO1G NAGA NAT8 NCF4 NECAB3 NES NEURL1B NEURL3 NFATC4 NFIC NID1 NIPSNAP3B NOG NPRL3 NR1D2 NR5A2 NSMF NYNRIN OPA1 P2RY12 P4HA1 P4HA2 PA2G4 PACSIN2 PADI4 PAM PAOX PARD3 PARP8 PARVB PARVG PAWR PCDH9 PCED1B PDE5A PDGFA PDIA5 PDZD2 PDZK1IP1 PDZRN4 PEPD PGAP3 PGAP4 PHACTR3 PIGU PKIG PLA2G12A PLA2G4C PLA2G6 PLAAT1 PLD3 PLS3 PLSCR4 PLTP PLXNB3 PNPLA4 POMZP3 PPIC PPM1A PPM1H PPP1R14A PPP1R14C PPP4R1 PREP PRICKLE1 PRKG2 PRSS23 PRXL2A PSMB9 PTAFR PTGDR PTGDR2 PTGER4 PTP4A3 PTPN22 PTPN4 PTPRC PTPRN2 PUDP PXDC1 RAB30 RAB4A RADIL RAP2A RASGRP4 RBMS1 RECK RECQL REPS2 RFESD RFLNB RFX2 RGS14 RHAG RHCE RHD RHEB RHOBTB1 RHOQ RIMS3 RIN2 RNF11 RNF212B ROBO1 ROGDI RPS23 RPS6KA1 RRAS2 RRP15 RTN1 S100A4 SAMSN1 SAV1 SCAMP5 SCARB1 SCHIP1 SCN1B SCPEP1 SDC4 SELPLG SEPTIN9 SERPING1 SERPINH1 SH2B2 SH2D3C SH3TC2 SHANK3 SLC16A10 SLC16A3 SLC18A2 SLC22A16 SLC25A13 SLC25A23 SLC25A30 SLC25A37 SLC2A8 SLC35B4 SLC38A1 SLC38A5 SLC43A3 SLC5A3 SLC6A4 SLC6A8 SLC7A8 SLX4 SMAD1 SMAP2 SMIM13 SNN SOD2 SORL1 SPATC1L SPIN2A SPIN2B SPIRE1 SPMIP11 SPSB1 SPX SQOR SRPK3 SSX2IP ST3GAL5 ST6GAL2 STAB1 STAP1 STING1 STK10 STRIP2 STUM STX4 SUCLG2 SUCNR1 SUFU SUPT4H1 SVIL SVIP SWAP70 SYNGR3 SYNJ2 SYNPO2L TANK TBC1D1 TBC1D8 TBCD TDRD9 TDRP TFPI2 TFR2 TIFA TIMP2 TIMP3 TMC6 TMEFF1 TMEFF2 TMEM135 TMEM140 TMEM158 TMEM17 TMEM185B TMEM45A TMEM87A TMSB15A TNFRSF11A TNFSF12-TNFSF13 TNFSF13 TPBG TPD52 TPSAB1 TPSB2 TRHDE TRIB1 TRIM8 TRIP6 TRPC1 TRPV2 TSPAN13 TSPAN15 TTC39C TTK TUBAL3 TUSC1 TWSG1 UBE2E2 UBLCP1 UBXN11 UPP1 USP31 USP4 UTY VDR VEGFC VKORC1 VLDLR VNN1 VPS25 VWF WFDC1 WWC3 XYLT1 YBX3 ZFAND2A ZG16B ZNF286A ZNF385D ZNRF3 ZP3 ZSCAN18
Column: BJH-205-2481-s002.xlsx-Supp_Table_S3-Gene_Symbol

Paper: PMC11637730
